Paper: PMC7618082
Source: Rummagene, which extracts columns of genes from supplementary tables. Genes are given as human symbols even where the study used another organism, and not in the table's order.

Column: EMS208394-supplement-Supplementary_Materials.pdf-1-Gene
Genes (9): DNMT3A, DNMT3B, FGF5, KLF2, NANOG, NANOS3, PIWIL4, SOX2, ZFP42
